Paper: PMC9511418
Gene lists read by software from the paper's tables and supplementary files (Rummagene). Names were converted to human gene symbols, whatever the organism studied; row order is not kept.

Column: qims-12-10-4758.nxml--Feature
Caption: An example of BorutaShap selection in an original image is shown in Figure S1. **Table 4**  Radiomic features selected in original imagesF1F2F3F4F5F6F7F8F9
Genes (7): ATP5PF, F2, F3, F5, F7, F8, F9
